Gene lists read by software from the paper's tables and supplementary files (Rummagene). Names were converted to human gene symbols, whatever the organism studied; row order is not kept.

Genes (136): ABCA1, ABO, ACOXL, AFAP1, ALCAM, ANKH, APP, AREL1, ATXN2, BBS9, BCAS3, BICC1, BTBD3, CADM1, CADM2, CALD1, CAV1, CAV2, CDC7, CDH11, CELF2, CHEK2, CLIC5, CREB5, DAAM2, DDR2, DGKG, DLL1, EFHC2, ELMO3, EMCN, EMID1, ETS1, EXOC2, EYA2, FANCA, FER, FLNB, FMNL2, FOXC1, FOXF2, GAB2, GABPA, GAS7, GJA1, GLIS1, GLIS3, GMDS, GNB1L, GPM6B, GTF2E2, HGF, HSF2, IGF1, IL34, KALRN, KIF11, KLF5, LHPP, LMO7, LMX1B, LOXL1, LPP, LRMDA, LSM8, LTBP1, LTBP2, MAPT, MCPH1, ME3, MEIS1, MOV10, MXRA5, MYOC, MYOF, NDP, NR1H3, NUDT7, OPTN, OXR1, PAX6, PCLO, PCSK5, PDE7B, PITX2, PKHD1, PLCE1, PNPT1, PRKCE, PRKX, PSMG1, PTCD2, PTPN1, PTPRJ, PTPRR, RAPSN, RARB, RELN, RERE, RIC8B, RORA, RPE65, RPLP2, RSPO1, RUNX2, SALL1, SCFD2, SIX3, SIX6, SMAD6, SMG6, SOS2, SRSF3, STOX2, SV2B, SVEP1, SYN3, SYNE3, SYT13, TBK1, TCF12, TEK, TFEC, THADA, THBS1, THRB, TLCD5, TLL1, TMCO1, TMTC2, TNS1, TRIB2, TTLL5, VEGFC, WNT3, YAP1
Column: pnas.2306153120.sapp.pdf-3-DKN2A

Genes (29): ABLIM1, ALDH1A3, ATP10B, CACNA2D3, CHRNA7, CST3, EGF, ELN, EYA2, IGFBP5, INSYN2B, ITGA9, ITGBL1, KAZN, KCNIP4, KCNMA1, L3MBTL4, LMNTD1, LTBP1, NCKAP5, PDE4D, PLD1, RAPGEF4, SLC16A12, SLC23A2, SLC4A10, STRIP2, TTR, VEPH1
Column: pnas.2306153120.sapp.pdf-8-Unnamed_0

Genes (26): ABI1, AGBL4, ATG4C, ATP8A1, CACNB4, CNTN1, CPEB4, DLGAP2, ESRRG, GEN1, KREMEN1, LIPA, MALSU1, MPPED2, MYO10, OCA2, PDGFD, PFKFB2, PLEKHH1, PRELID2, SHISA6, TENM2, TMEM51, TRPM1, TTC7A, ZNF385D
Column: pnas.2306153120.sapp.pdf-9-RASL12

Genes (23): APBB2, ASB3, ASPH, ASRGL1, CHST11, COLEC12, CPXM2, FDFT1, MEIS1, NAP1L4, PDE1C, PDZD2, RYR3, SAMD5, SEMA6D, SGK1, SGMS1, SLC25A36, SLC45A2, SLIT2, TBC1D1, TGFB2, ZFPM2
Column: pnas.2306153120.sapp.pdf-10-MAN2A1

Genes (30): ABCC5, AKAP6, BCL6, CCDC60, CDH12, CLU, CTNNA2, DMD, ENO2, FRMPD4, GRID2, HNRNPK, LDLRAD4, NRXN3, OSBPL6, PDE3A, PDE6A, PLAC9, POU6F2, PPP2R2B, RYR2, SAMD4A, SLC9B2, SLCO1C1, SPOCD1, SRRM2, SULF1, SYN3, TF, VEGFA
Column: pnas.2306153120.sapp.pdf-11-FGF12

Genes (32): ADAMTSL1, ARHGAP10, CACNB2, CADM1, CHN1, CIRBP, CLSTN2, COL8A1, DDX5, DLGAP1, EBF4, EYS, FTH1, HR, MAP2, MKX, MTCL1, NR4A1, NR4A3, NR6A1, PDLIM3, PLIN2, PLOD2, PTPRN2, SAG, SHISA5, SLC1A7, SLC29A4, SLC4A4, TLE1, WIF1, YBX3
Column: pnas.2306153120.sapp.pdf-12-LSAMP

Genes (29): ANKRD30BL, AUTS2, BCO1, BMP6, CAP2, CCDC136, CCDC60, CLMB, FAP, FASN, FDPS, HSD17B14, LGI1, LIMD1, OSBPL6, PDE1C, PDE3A, PDE3B, POU6F2, RYR3, SDK2, SLC16A14, SLC1A7, SNTG2, ST3GAL5, SULF1, TBL1Y, UBAP1L, ULK4
Column: pnas.2306153120.sapp.pdf-13-Unnamed_0

Genes (31): ABCA1, AGAP1, APOLD1, ARHGAP10, BASP1, CERS4, CLSTN2, COL4A3, CROCC, DOK6, FBXL7, FBXO17, GATAD2B, GPR157, INSR, KCNIP1, LPIN1, MAML2, MCC, MYOCD, OSTM1, PLA1A, PLAC9, PRPSAP1, SIPA1L3, SLC25A48, SNCA, SORCS2, SRRM2, TET1, TNRC6A
Column: pnas.2306153120.sapp.pdf-14-SON

Genes (39): AREL1, BABAM2, BICC1, CALD1, CHRDL1, COL11A1, CREB5, DDR2, EYA2, FAM13A, FOXF2, GJA1, GLIS1, GPM6B, LRMDA, MOV10, MXRA5, MYOC, NDP, PITX2, PLEKHS1, PNPT1, PRKCE, PTHLH, RORA, SCFD2, SEMA3C, SLC6A15, SLCO3A1, SMAD6, SMG6, SPRED2, SRSF3, SVEP1, TCF12, TMTC2, TRIB2, TSC22D2, ZNF638
Column: pnas.2306153120.sapp.pdf-16-Gene_name

Genes (37): ACOXL, ALCAM, APP, ARHGEF3, CADM1, CCDC91, CDC7, CHEK2, CYP26A1, EFHC2, GABPA, GPR88, GTF2E2, HSF2, LHPP, LOXL1, LSM8, MAPT, NPEPPS, NUDT7, PCLO, PLCE1, PRKX, PSMG1, RERE, RPE65, SALL1, SEMA3E, SIX6, SLC2A12, STOX2, TFAP2B, TGFBR3, THRB, TRAPPC3, YAP1, ZNRD2
Column: pnas.2306153120.sapp.pdf-16-Gene_name_1

Genes (39): ADAMTS18, ADAMTS6, ADAMTS8, ARHGAP20, BTBD3, CADM2, CAV1, CELF2, COL24A1, COL8A2, DAAM2, EXOC2, FERMT2, FOXC1, GLIS3, HGF, IL34, KALRN, LTBP1, MEIS1, NR1H3, PARD3B, PTPN1, PTPRJ, RAPSN, RIC8B, SIX3, SPTBN1, SV2B, SYNE3, TCF7L2, TFEC, THADA, TLCD5, TNS1, TTLL5, UBIAD1, VEGFC, ZNF280D
Column: pnas.2306153120.sapp.pdf-16-Gene_name_2

Genes (40): ADGRB2, ANAPC1, BBS9, CAPZA1, CAV2, CYP1B1, DLL1, ELMO3, EMCN, EMID1, FANCA, FER, FOXC1, GAB2, GMDS, GNB1L, HHEX, HLA-DQA1, IFT54, IGF1, KIF11, OXR1, PCSK5, PRSS23, PTCD2, PTPRR, RALGPS1, RPLP2, RUNX2, SCAMP1, SEMA3F, SOS2, SYN3, SYT13, TBC1D8, TLL1, TSPAN18, WNT3, ZNF516, ZNF652
Column: pnas.2306153120.sapp.pdf-16-Gene_name_3

Genes (36): AFAP1, ANGPT1, ANTXR1, ARHGEF12, BCAS3, C14orf39, CDH11, CDKN2A, CDKN2B, COL4A1, CPAMD8, CTTNBP2, DGKG, EFEMP1, FBXO32, FLNB, FMNL2, GAS7, LMX1B, LPP, LTBP2, ME3, MYOC, OPTN, PAX6, PITX2, PKHD1, PLEKHA7, POU6F2, RARB, RELN, TBK1, TEK, THBS1, TMCO1, TXNRD2
Column: pnas.2306153120.sapp.pdf-16-Gene_name_4

Genes (20): ABCA1, ABO, ANGPT2, ANKH, ATXN2, CLIC5, ETS1, FNDC3B, KLF5, LMO7, MCPH1, MECOM, MYOF, PDE7B, PRKAG2, RSPO1, THSD7A, TMEM181, TRIOBP, VPS13C
Column: pnas.2306153120.sapp.pdf-16-Gene_name_5

Genes (9): ACTA2, AQP4, ASPA, GFPT1, LAMA3, MBP, OLIG2, PAX8, PECAM1
Column: pnas.2306153120.sapp.pdf-17-Protein

Paper: PMC10450437
